Gene lists read by software from the paper's tables and supplementary files (Rummagene). Names were converted to human gene symbols, whatever the organism studied; row order is not kept.

Genes (12): OGDH, FARS2, ANPEP, NDUFV2, PCK2, SDHB, SMPD1, SLC7A5, ACADM, ETHE1, ATP5F1D, NDUFB10
Column: v1.xml-Table_4-HumanSymbol

Paper: PMC5014495
